Paper: PMC10958036
Source: Rummagene, which extracts columns of genes from supplementary tables. Genes are given as human symbols even where the study used another organism, and not in the table's order.

Column: 41598_2024_Article_52183.nxml-Table_7-Unnamed_0
Genes (6): UBA7 MAB21L3 CENPX ACKR2 DIO2 DIO3
